Paper: PMC8836276
Gene lists read by software from the paper's tables and supplementary files (Rummagene). Names were converted to human gene symbols, whatever the organism studied; row order is not kept.

Column: ijms-23-01286.nxml--Gene_Name
Caption: the gut tissue filter, the number of target proteins decreased to 19 UniProt entries (**Table 4**)  Tissue-specific target proteins of DOXAKR7A2NDUFS7NDUFS2NDUFS3CBR3ALDH1A1ALBTOP2AAKR1A1NQO1NQO2CBR1PORNOS3NOS1NOLC1RALBP1ABCC2ABCB8
Genes (19): NDUFS3 ALDH1A1 ABCC2 ALB POR AKR1A1 NOS1 ABCB8 NQO2 RALBP1 TOP2A NDUFS2 CBR1 NOLC1 AKR7A2 NDUFS7 CBR3 NOS3 NQO1
